Gene lists read by software from the paper's tables and supplementary files (Rummagene). Names were converted to human gene symbols, whatever the organism studied; row order is not kept.

Genes (2238): AAGAB, AARS1, AASDHPPT, ABCA1, ABCA2, ABCA6, ABCB8, ABCC3, ABCC6, ABCE1, ABCG2, ABHD10, ABHD6, ABLIM2, ABO, ABR, ACACB, ACAP3, ACBD5, ACKR3, ACLY, ACOT7, ACOXL, ACP6, ACSF2, ACSL3, ACSL4, ACSL5, ACSS2, ACTB, ACTG1, ACTL6A, ACVR1C, ADAM12, ADAM32, ADAMTS9, ADAMTSL5, ADCY2, ADCY4, ADCY6, ADCY7, ADCY8, ADCYAP1, ADGRB2, ADGRG6, ADIPOR1, ADIRF, ADM, ADM2, ADORA2A, ADRA2C, ADRM1, ADSS1, AEN, AFAP1L2, AFMID, AGFG2, AGO4, AGPAT2, AGR2, AGT, AHNAK2, AIFM2, AK7, AKAP12, AKIRIN1, AKR1A1, AKR1C1, AKT1S1, ALDH18A1, ALDH5A1, ALDH9A1, ALG10, ALK, ALMS1, ALPK1, AMIGO2, AMMECR1, AMN1, AMOTL2, ANAPC11, ANK1, ANKRD11, ANKRD36B, ANKRD36C, ANKRD42, ANKRD46, ANKRD49, ANKRD50, ANKS6, ANO10, ANO6, ANO8, ANP32E, ANTXR1, ANTXR2, ANXA2, AP1G2, AP1M1, AP2B1, APAF1, APBB3, APH1B, API5, APLP1, APOB, APOBEC3B, APOBEC3F, APOD, APPL2, APTX, AQP3, ARF3, ARF6, ARFGEF1, ARFRP1, ARG2, ARHGAP11A, ARHGAP18, ARHGAP39, ARHGAP4, ARHGAP6, ARHGDIA, ARHGEF1, ARHGEF25, ARHGEF28, ARHGEF40, ARHGEF7, ARID2, ARID3A, ARL6IP1, ARMC1, ARMC3, ARMC9, ARMCX3, ARMCX5, ARPC5, ARPC5L, ARPP19, ARSB, ARVCF, ASAP2, ASAP3, ASCL1, ASIC2, ASIC3, ASL, ASNS, ASPH, ASXL2, ATAD2, ATAD3A, ATF2, ATF5, ATG101, ATL3, ATM, ATMIN, ATOH8, ATOSA, ATP5PF, ATP6V0C, ATP6V0D1, ATP6V0E1, ATP6V1G1, ATP7B, ATRIP, ATXN1, ATXN1L, ATXN2L, AURKB, AXIN2, B3GALT2, B3GNT5, B4GALNT3, B4GALT6, BAALC, BABAM1, BAIAP3, BAMBI, BANF1, BAZ2A, BBC3, BBS1, BCAM, BCAR3, BCAS2, BCAT1, BCL11A, BCL2L11, BCL2L13, BCL9L, BDKRB2, BEST1, BHLHE41, BICRA, BICRAL, BIRC5, BLM, BLNK, BLOC1S2, BLTP2, BLTP3A, BMAL1, BMERB1, BMP7, BMP8B, BMPR1B, BMPR2, BOC, BOD1, BOLA1, BOP1, BORCS5, BPNT1, BPNT2, BRD1, BRD3OS, BRINP3, BSCL2, BSDC1, BTAF1, BTG1, BZW2, C11orf24, C1QTNF1, C1QTNF3, C1orf52, C20orf204, C20orf96, C2CD2, C2CD2L, C2CD3, C5, C5orf34, CA11, CA8, CACNA1G, CACNA2D2, CACNB3, CADM1, CALCOCO2, CALU, CAMK2G, CAMSAP1, CAMSAP2, CANX, CAP2, CAPN1, CAPN10, CAPRIN2, CARD10, CARS1, CASD1, CASK, CASP7, CASTOR2, CASZ1, CAVIN1, CAVIN2, CBFB, CBLB, CBS, CBX3, CBX4, CC2D1A, CCDC117, CCDC14, CCDC159, CCDC167, CCDC174, CCDC191, CCDC22, CCDC33, CCDC34, CCDC50, CCDC78, CCN1, CCN2, CCNA2, CCNB1, CCND3, CCNE2, CCNG2, CCNJ, CCNL1, CCNYL1, CCSAP, CCT5, CD151, CD2AP, CD2BP2, CD46, CD68, CDC23, CDC25A, CDC25B, CDC25C, CDC42BPG, CDC42EP1, CDC42EP4, CDC45, CDC5L, CDCA2, CDCA4, CDCA5, CDCA7L, CDH16, CDH17, CDH24, CDH6, CDK12, CDK14, CDK18, CDK2AP1, CDK5RAP1, CDK6, CDKAL1, CDKN1A, CDKN2C, CDKN2D, CEACAM1, CEBPB, CEBPG, CEBPZ, CELF3, CELF4, CELSR2, CEMIP, CENATAC, CENPE, CENPF, CENPK, CENPM, CENPQ, CENPU, CENPW, CEP104, CEP120, CEP135, CEP55, CEP57, CEP76, CEP85, CEP97, CETN2, CFAP119, CFAP44, CFAP61, CFAP65, CFL1, CFL2, CGNL1, CHAC1, CHAF1B, CHCHD10, CHCHD2, CHEK1, CHGA, CHID1, CHMP4B, CHORDC1, CHP1, CHPF, CHRD, CHRNA3, CHST12, CHST15, CIB2, CILK1, CIMAP3, CIMIP2C, CIP2A, CISD1, CKAP2L, CKAP4, CKAP5, CKMT1A, CKMT1B, CLCN3, CLIC4, CLINT1, CLIP2, CLK2, CLSTN2, CLSTN3, CLTC, CLUH, CMAS, CMBL, CMC2, CMPK1, CMSS1, CMTM7, CMTR1, CMTR2, CNBP, CNOT6, COCH, COIL, COL18A1, COL1A1, COL22A1, COL4A5, COL6A1, COPS3, CORO1B, CORO1C, CORO2B, CORO6, COTL1, COX7A2L, COXFA4L2, CPLX1, CPM, CPSF2, CPT1A, CPVL, CRACD, CRCP, CREB5, CRIM1, CRIP2, CRTC2, CSE1L, CSNK1A1, CSNK2A2, CSRNP1, CTH, CTHRC1, CTNNA1, CTNS, CTPS1, CTSD, CTSZ, CTU2, CTXN1, CUL2, CWF19L1, CWF19L2, CXCL12, CYB5B, CYB5D1, CYB5R3, CYC1, CYCS, CYLD, CYP19A1, CYP1A1, CYP26B1, CYTH3, DACH1, DAG1, DAP3, DAPK3, DARS2, DAZAP2, DBN1, DBP, DBT, DCAF15, DCAF16, DCAF7, DCP1A, DCP2, DCPH1, DCTN5, DCUN1D5, DDAH1, DDC, DDHD2, DDI1, DDIAS, DDIT3, DDIT4, DDR1, DDX11, DDX39A, DDX50, DDX54, DDX6, DEF8, DEK, DENND4A, DENND4C, DENND6A, DENND6B, DEPDC1, DEPDC1B, DEPTOR, DERA, DERL3, DESI2, DFFA, DGCR8, DGKD, DGKH, DHCR7, DHRS2, DHRS3, DHX40, DHX9, DIAPH3, DIP2B, DIPK1B, DIPK2A, DIRAS3, DIS3, DISC1, DKK1, DLG4, DLG5, DLX1, DMKN, DMTN, DNAH1, DNAH12, DNAH5, DNAH7, DNAJC13, DNAJC18, DNAJC9, DNALI1, DOC2B, DOCK11, DOCK4, DOCK9, DONSON, DPP4, DPYSL3, DRAM2, DRC9, DSCAML1, DSG2, DSN1, DSP, DTYMK, DUS4L, DUSP11, DUSP16, DUSP4, DUSP5, DUSP8, DUT, DYNC1I2, DYNC1LI2, DYNC2H1, DYNC2I1, DYNLT3, DYRK1B, E2F1, EBAG9, ECE1, ECM1, EDA, EDEM1, EEF2KMT, EFCAB6, EFHC1, EFNA1, EFNA3, EFNA5, EGLN1, EID3, EIF1, EIF1AY, EIF2B3, EIF2S1, EIF2S2, EIF2S3, EIF3C, EIF4B, EIF4EBP2, EIF4G2, EIF5A2, ELAC2, ELAPOR1, ELAVL2, ELF3, ELFN2, ELOA, ELOF1, ELP4, EME1, EME2, EMG1, EML3, EML6, EMP1, EMP2, ENAH, ENC1, ENPP1, ENPP2, ENTREP3, EOGT, EPAS1, EPB41L1, EPB41L4B, EPHA2, EPHA4, EPHA6, EPHB2, EPHB6, EPN1, EPPK1, EPRS1, EPS8L2, ERBB3, ERC1, ERCC5, EREG, ERGIC2, ERI2, ERLIN1, ERMP1, ERN1, ERO1A, ERP27, ESRP1, ESRP2, ESYT2, ETS2, EVPL, EXOC5, EXOC6B, EXOSC3, EXOSC5, EXOSC9, EYA3, EZH2, EZR, F10, F11R, F2R, F5, FAAP20, FADS2, FAM110A, FAM156A, FAM156B, FAM167A, FAM168A, FAM171B, FAM174B, FAM219A, FAM222A, FAM227A, FAM234B, FAM81A, FAM8A1, FANCD2, FANCI, FANCM, FARP1, FASTK, FAXDC2, FBF1, FBLIM1, FBN1, FBRS, FBXL17, FBXO2, FBXO21, FBXO28, FBXO44, FBXO45, FBXW2, FBXW5, FCHO1, FDX1, FEM1C, FERMT2, FERRY3, FGD4, FGFR2, FHAD1, FHIP1A, FIRRM, FITM2, FKBP3, FKBP5, FKTN, FLRT2, FMNL3, FNDC10, FOS, FOSL2, FOXA2, FOXN2, FOXO3, FOXP4, FOXQ1, FPGT, FREM2, FRK, FRMD3, FRMD6, FRY, FTH1, FTL, FUS, FUT1, FXN, FXYD5, FZD4, FZD5, FZD6, G3BP1, G3BP2, G6PD, GABBR1, GABPB1, GABPB2, GADD45A, GADD45G, GALNS, GAPVD1, GAREM1, GARNL3, GAS2L1, GAS2L3, GASK1B, GATAD2B, GBA1, GBA2, GCH1, GCNT2, GDA, GDF11, GDF15, GEM, GEMIN2, GGH, GGNBP2, GHDC, GID8, GINS1, GINS3, GINS4, GJB1, GJB7, GLCCI1, GLDN, GLI3, GLRA3, GLRX5, GLS, GLUL, GMEB1, GMNN, GNAZ, GNB1, GOLGA3, GOLGA4, GOLT1B, GOPC, GOT1, GPAA1, GPAM, GPC1, GPD2, GPN3, GPR155, GPR35, GPRC5B, GPRC5C, GPS1, GPT2, GRAMD1A, GREB1L, GRHL1, GRIN2A, GRK2, GRM4, GRPEL1, GRPEL2, GRWD1, GSTCD, GSTK1, GSTM2, GSTM3, GTF2A1, GTF3A, GTPBP2, GTPBP4, GTPBP6, GUCY2C, GULP1, GXYLT1, GZF1, H1-0, H1-10, H1-2, H1-3, H1-4, H2AC11, H2AC12, H2AC13, H2AC19, H2AC21, H2AC25, H2AC6, H2AX, H2AZ1, H2AZ2, H2BC11, H2BC12, H2BC13, H2BC15, H2BC17, H2BC21, H2BC26, H2BC5, H2BC9, H3-3A, H3-3B, H3C10, H3C14, H3C4, H3C6, H3C7, H3C8, H4C1, H4C11, H4C14, H4C15, H4C16, H4C2, H4C3, H4C4, H4C5, H4C8, H4C9, HACL2, HAGH, HARBI1, HASPIN, HAUS2, HAUS4, HBA1, HBS1L, HCCS, HCFC1, HCN2, HCN3, HDAC7, HDIP1, HES1, HES4, HES6, HEY2, HID1, HIF1AN, HIP1, HIP1R, HIPK1, HIPK3, HJURP, HLA-B, HMGB2, HMGB3, HMGCS1, HNF4G, HNRNPA0, HNRNPA1, HOMEZ, HOOK3, HOPX, HOXA10, HOXB8, HPN, HPRT1, HRAS, HS2ST1, HS3ST4, HS6ST1, HSD17B1, HSD3B7, HSP90B1, HSPA1A, HSPA8, HSPB1, HSPB7, HTR1B, HTR1D, HYCC2, HYDIN, IARS1, IBA57, ICAM1, ICAM5, ICMT, ID2, ID3, ID4, IDS, IER2, IER3, IFIH1, IFNGR2, IFT140, IFT22, IFT70A, IGF2BP1, IGFBP5, IGFBPL1, IGFN1, IGSF10, IGSF3, IHH, IL10RB, IL12RB2, IL13RA1, IL1B, IL31RA, IL6R, IL6ST, IMMT, IMPA1, IMPA2, ING1, INHBA, INHBE, INKA2, INO80B, INPP1, INPP4B, INPPL1, INSM1, INSR, INTS1, INTS3, IPO4, IPO8, IQCB1, IQCE, IQCH, IQCK, IQGAP2, IRF2BPL, IRF9, IRS1, IRX5, ISG20, ISL2, ISOC1, ITGA3, ITGA9, ITGB5, ITGB8, ITM2B, ITPKB, ITPKC, ITPR2, ITPRID1, ITPRID2, IZUMO1, JAK2, JHY, JKAMP, JMJD4, JMJD7, JMJD7-PLA2G4B, JMY, JOSD1, JPT1, KARS1, KAT2A, KBTBD4, KCNA2, KCNAB2, KCNB2, KCNE4, KCNH3, KCNH6, KCNJ13, KCNJ3, KCNK3, KCTD10, KCTD12, KCTD17, KCTD20, KCTD21, KDELR1, KDM1A, KDM6B, KDR, KIAA0040, KIAA0319L, KIAA1191, KIAA1614, KIF11, KIF21B, KIF23, KIF2C, KIF5A, KIF5C, KIFC1, KIFC2, KIFC3, KIT, KLF13, KLF3, KLF4, KLF9, KLHL15, KLHL18, KLHL21, KLHL26, KLHL5, KMT5C, KNTC1, KPNB1, KRABD2, KRCC1, KRTCAP2, KSR2, L1CAM, L3MBTL1, LAD1, LAMA3, LAMA5, LAMB2, LAMTOR5, LANCL1, LAP3, LARP6, LAS1L, LASP1, LDB3, LDLRAP1, LGR5, LIF, LIMCH1, LIMS1, LINGO3, LITAF, LMBR1L, LMO4, LMO7, LMTK1, LNX1, LONRF1, LONRF2, LPAR3, LPCAT3, LPCAT4, LPGAT1, LPIN3, LPP, LPXN, LRATD1, LRATD2, LRP1, LRP10, LRP12, LRP6, LRRC25, LRRC40, LRRC57, LRRC59, LRRC8D, LSM14A, LSM4, LTBP1, LUC7L2, LUZP1, LYNX1, LZTS2, LZTS3, MACROH2A1, MACROH2A2, MAD2L1, MAD2L2, MADD, MAFF, MAFG, MAGT1, MAMDC4, MAML2, MAMLD1, MAN1C1, MAOB, MAP1A, MAP1B, MAP1LC3B, MAP2K3, MAP2K4, MAP2K5, MAP2K6, MAP3K1, MAP3K2, MAP3K6, MAP4K3, MAP4K4, MAP6, MAPK1, MAPK10, MAPK1IP1L, MAPK3, MAPK8IP1, MAPK8IP2, MAPK9, MAPKAP1, MAPRE1, MAPT, MARCHF4, MARCHF5, MARCKS, MARK1, MARVELD1, MARVELD3, MAST3, MAST4, MASTL, MATCAP2, MATN2, MATR3, MBD4, MBP, MCF2L, MCFD2, MCM10, MCM7, MCM8, MCRIP1, MCTP1, MDM2, ME1, ME2, ME3, MEAK7, MED12L, MED14, MED21, MED4, MED8, MEF2A, MEF2B, MEIS3, MERTK, MESP1, MET, METTL4, MFNG, MGA, MGAT4B, MGRN1, MID1IP1, MIDN, MINDY2, MINDY4, MISP, MKNK2, MLLT1, MLLT11, MLLT3, MLX, MLXIPL, MMP16, MMP2, MMRN2, MMS22L, MN1, MNX1, MOB1A, MOB3A, MOCOS, MON1B, MOXD1, MPG, MPPED1, MPV17, MPZL3, MRE11, MRPL17, MRPL18, MRPL19, MRPL24, MRPL3, MRPL34, MRPL38, MRPL4, MRPL46, MRPL52, MRPL58, MRPS16, MRPS2, MRPS23, MRPS26, MS4A8, MSL3B, MSMO1, MST1, MT-ATP6, MT-ATP8, MT-CO1, MT-CO2, MT-CO3, MT-CYB, MT-ND1, MT-ND2, MT-ND4, MT-ND4L, MT-ND5, MT1X, MT2A, MTFR2, MTHFD1L, MTHFD2, MTMR11, MTMR12, MTMR9, MTO1, MTPN, MTR, MUC1, MUC5B, MUS81, MXD1, MXD3, MXD4, MXI1, MYB, MYBL2, MYDGF, MYEF2, MYH15, MYLK, MYO1A, MYO7A, MYOF, MYRF, MZT1, NAA20, NAA30, NAA60, NAB1, NAE1, NAGK, NAMPT, NANP, NAPA, NAV1, NAV2, NBPF14, NBPF8, NCAPG, NCAPG2, NCAPH2, NCEH1, NCKAP5, NCKAP5L, NCOA3, NCR3LG1, NDC1, NDC80, NDE1, NDNF, NDRG2, NDUFA1, NDUFA9, NDUFS1, NEB, NEBL, NECAP1, NEDD4L, NEDD9, NEFM, NEGR1, NEK11, NEK7, NEMP1, NEURL1, NEUROD1, NFASC, NFAT5, NFYA, NGRN, NHLH2, NHLRC3, NID1, NIF3L1, NINJ1, NIP7, NIPAL2, NIT1, NKD1, NKX2-2, NLE1, NLGN2, NNMT, NOB1, NOMO1, NOMO3, NPAS3, NPIPA7, NPM1, NPNT, NPTN, NPTXR, NQO1, NR0B1, NR1D1, NR1D2, NR2F1, NR2F2, NR3C1, NR5A2, NR6A1, NRARP, NRAS, NRBF2, NRCAM, NRIP3, NRP2, NSF, NSMF, NSUN2, NSUN5, NT5DC2, NT5DC3, NTMT1, NUBP2, NUCLEOLIN, NUDT15, NUDT19, NUDT4, NUDT5, NUFIP2, NUP43, NUP50, NUP85, NXPH1, NYNRIN, OAS1, OAZ1, OBSCN, ODAD4, ODC1, OLFM2, OPN3, ORC5, ORMDL3, OSGIN1, OSMR, OTULIN, OVOL1, P2RX6, P2RY14, P3H3, PABPC1L, PABPN1, PACS1, PACSIN3, PAFAH1B1, PAFAH1B3, PAIP2B, PAK2, PAK4, PALLD, PALM2AKAP2, PANK4, PARD6B, PARK7, PARP15, PARP2, PARP3, PARPBP, PAX9, PBRM1, PBX1, PBXIP1, PC, PCBP4, PCDH1, PCDH9, PCDHGC3, PCGF2, PCK2, PCLAF, PCOLCE, PCSK9, PDCD6, PDE2A, PDE4DIP, PDE9A, PDF, PDGFB, PDIA4, PDK2, PDK4, PDLIM3, PDLIM5, PDRG1, PDXK, PDZD11, PDZD8, PDZRN3, PEBP1, PEG10, PELI1, PELI2, PER1, PER2, PER3, PEX2, PFDN1, PFKFB4, PGAM1, PGAP3, PGGT1B, PGM1, PGM2L1, PGP, PGRMC2, PHACTR2, PHC2, PHGDH, PHGR1, PHLDA2, PHLDB1, PHLDB2, PHTF1, PIAS3, PIBF1, PIEZO1, PIF1, PIGA, PIGC, PIGW, PIMREG, PINK1, PIR, PJA2, PKD1, PKHD1, PKMYT1, PLA2G12A, PLA2R1, PLAU, PLBD1, PLCD3, PLCH1, PLCH2, PLCXD3, PLD1, PLEKHA1, PLEKHA2, PLEKHA3, PLEKHG5, PLEKHG6, PLEKHH2, PLEKHM3, PLEKHN1, PLGLB2, PLK2, PLK4, PLLP, PLPP2, PLPPR3, PLRG1, PLS3, PLXNB1, PLXNB2, PLXNC1, PLXND1, PMAIP1, PMFBP1, PNRC1, POC1B-GALNT4, PODXL, PODXL2, POFUT2, POLDIP3, POLQ, POLR3E, POM121C, POTEE, POTEF, POU2AF3, PPEF2, PPFIBP1, PPIA, PPIB, PPID, PPL, PPM1K, PPP1R12B, PPP1R15B, PPP1R3E, PPP2CA, PPP2R3C, PPP4R1, PPP4R4, PPT2, PQBP1, PRDM4, PRDM8, PRDX1, PRIM2, PRKACB, PRKAR1B, PRKCD, PRKCG, PRKCI, PRMT2IP, PRMT5, PROSER1, PRPS1, PRR11, PRRC2B, PRRC2C, PRXL2A, PSAP, PSAT1, PSMA7, PSMB3, PSMC1, PSMD11, PSMD13, PSMD14, PSMD4, PSPH, PSTPIP2, PTBP3, PTCD2, PTCHD4, PTF1A, PTGER3, PTGER4, PTGES2, PTGFRN, PTK2B, PTMA, PTP4A3, PTPMT1, PTPN1, PTPN13, PTPN14, PTPN18, PTPN21, PTPN9, PTPRA, PTPRN, PUSL1, PYCR1, PYGL, PYGO2, PYROXD1, QDPR, QSOX2, RAB11FIP2, RAB17, RAB33B, RAB36, RAB3B, RAB3D, RAB40B, RAB43, RAB5C, RAB7A, RAB8A, RAD23B, RAD51, RAD51AP1, RAI14, RALA, RALBP1, RALGAPA2, RALGPS1, RALGPS2, RANBP17, RAP1GAP2, RAP2A, RAP2C, RAPGEF1, RAPGEF2, RAPGEF4, RAPGEF5, RARA, RARG, RASAL2, RASD1, RASIP1, RASSF1, RASSF10, RASSF6, RAVER2, RB1CC1, RBBP5, RBBP8, RBCK1, RBM12, RBM14, RBM38, RBM42, RBM8A, RBPJ, RCAN3, RCC1, RCC1L, RCOR2, RDX, RECQL, RECQL4, REEP6, RET, RETREG1, RETREG3, RFC3, RFFL, RFLNA, RFTN1, RFWD3, RFX2, RFX3, RFX6, RFX7, RGCC, RGL3, RGPD5, RGPD6, RGS16, RGS4, RGS6, RHOBTB1, RHOBTB2, RIC1, RIC8B, RIMBP2, RMI2, RNASEH2A, RNASEH2B, RNASEH2C, RNF114, RNF126, RNF138, RNF14, RNF152, RNF207, RNF213, RNF32, RNF4, RNH1, RNPC3, RNPEPL1, RNPS1, RORA, RPA3, RPAIN, RPGR, RPL23, RPL4, RPS12, RPS6KA2, RPS6KA3, RPS6KC1, RRAS, RRAS2, RRM2, RRM2B, RRN3, RRP9, RSBN1, RTF1, RTN4RL1, RUMY2, RUSC1, S100A3, S100A4, S100A6, S100P, S100PBP, S1PR2, SAAL1, SACK1H, SAE1, SALL2, SAMD10, SAMD5, SAMD8, SAP130, SAP30BP, SAPCD2, SAR1A, SAR1B, SATB1, SATB2, SBK1, SBNO1, SCAF11, SCAMP1, SCAMP5, SCAND1, SCAP, SCCPDH, SCG2, SCML1, SCN3A, SCNN1A, SCOC, SCRT1, SCUBE2, SCUBE3, SDC1, SDE2, SEC11C, SEC14L1, SEC22B, SEC23A, SEC23IP, SEC24B, SEC62, SECISBP2L, SEL1L, SELENOH, SELENOK, SELENON, SELENOP, SEMA3F, SEMA4B, SEMA4F, SEMA4G, SEPTIN11, SEPTIN3, SEPTIN9, SERF1B, SERGEF, SERINC2, SERP1, SERPINA10, SERPINE2, SESN2, SESN3, SEZ6, SF3A1, SFN, SGCB, SGIP1, SGMS2, SGO2, SGSH, SGSM2, SGTA, SH2B3, SH2D4A, SH3BGRL2, SH3BGRL3, SH3BP2, SH3BP4, SH3GL1, SH3PXD2A, SH3PXD2B, SH3RF3, SH3TC1, SH3YL1, SHANK2, SHCBP1, SHF, SHISA5, SHISAL1, SHMT2, SHROOM3, SIAE, SIAH1, SIAH2, SIGLEC15, SIKE1, SIPA1L3, SIRPA, SKA1, SKIL, SKP2, SLC12A4, SLC12A6, SLC12A7, SLC12A9, SLC16A10, SLC16A9, SLC1A4, SLC20A1, SLC22A17, SLC22A5, SLC25A10, SLC25A11, SLC25A13, SLC25A23, SLC25A25, SLC25A35, SLC25A36, SLC25A6, SLC26A6, SLC29A2, SLC29A3, SLC29A4, SLC2A1, SLC2A13, SLC35D1, SLC36A4, SLC37A1, SLC37A4, SLC38A11, SLC38A2, SLC38A3, SLC38A4, SLC39A14, SLC39A4, SLC39A8, SLC3A2, SLC41A1, SLC43A1, SLC48A1, SLC4A10, SLC4A11, SLC4A3, SLC5A9, SLC6A17, SLC6A6, SLC6A9, SLC7A1, SLC7A11, SLC7A2, SLC7A5, SLC8A2, SLC9A5, SLF2, SLFN5, SLITRK2, SLITRK6, SLK, SLU7, SLX1A, SMAD2, SMAD5, SMAD6, SMAD7, SMAD9, SMAP1, SMARCA2, SMARCD2, SMC1A, SMC5, SMIM30, SMOC1, SMPD3, SNAP23, SNCA, SNCB, SNRNP48, SNRPB, SNRPE, SNTB1, SNX17, SNX9, SOCS3, SOCS5, SOD1, SOX12, SOX13, SOX4, SP5, SPAG5, SPAG6, SPART, SPATA20, SPATA33, SPCS3, SPEG, SPHK2, SPIN4, SPINK4, SPNS2, SPOUT1, SPRED1, SPRED2, SPRING1, SPRYD3, SPSB3, SPTLC2, SPTSSB, SQSTM1, SRC, SREBF1, SRGAP2B, SRGAP3, SRM, SRPRB, SRSF3, SRSF7, SRXN1, SS18, SS18L1, SSBP1, SSRP1, ST14, ST18, ST3GAL5, ST6GAL2, ST6GALNAC3, ST6GALNAC4, ST8SIA1, STARD13, STC1, STC2, STEAP3, STIMATE, STIP1, STK11IP, STK36, STK39, STK4, STK40, STON2, STRA6, STRADB, STRC, STT3A, STX18, STX1A, STX2, STXBP1, STXBP5, STXBP5L, SUCNR1, SUCO, SULT1A4, SUMO3, SUN2, SUPV3L1, SUSD1, SUSD4, SUSD6, SV2A, SV2B, SYN1, SYNE3, SYNGAP1, SYNGR2, SYNJ2BP, SYNM, SYNPO, SYT14, SYT4, SYTL2, SYTL5, TAB2, TAF1A, TAF1C, TAGLN2, TAP2, TAPBP, TARS1, TBC1D16, TBC1D22A, TBC1D31, TBC1D9B, TBCC, TBL2, TC2N, TCF20, TCF7L1, TCOF1, TCTN2, TDG, TEAD3, TECPR1, TEDC1, TENM1, TENM4, TERF1, TES, TESC, TET1, TEX2, TEX30, TEX9, TFAM, TGFB1, TGFBR3, THBS3, THG1L, THOC1, THOC3, THOP1, TICRR, TIMM13, TIMM44, TIMM8B, TIMP2, TJP3, TK1, TLE2, TLE5, TLK1, TLN1, TLNRD1, TM9SF1, TMC4, TMED9, TMEM123, TMEM158, TMEM160, TMEM167A, TMEM178A, TMEM178B, TMEM181, TMEM184B, TMEM229B, TMEM231, TMEM233, TMEM237, TMEM39B, TMEM42, TMEM67, TMEM69, TMEM87A, TMEM8B, TMEM9, TMOD2, TMPO, TMPRSS4, TMPRSS6, TMSB10, TMSB4X, TMX4, TNFAIP2, TNFAIP3, TNFRSF10B, TNFRSF19, TNFRSF21, TNFRSF25, TNFSF12, TNKS2, TNNT1, TNPO3, TNR, TNRC6A, TNS1, TNS4, TOGARAM1, TOM1, TOM1L2, TOMM20, TOMM5, TOMM70, TOP1MT, TOR4A, TOX, TP53BP1, TP53RK, TP73, TPCN1, TPH1, TPM4, TPPP, TPPP3, TRAF4, TRAM2, TRAPPC3, TRERF1, TRIAP1, TRIB2, TRIB3, TRIM11, TRIM2, TRIM29, TRIP13, TRMT10A, TRMT5, TRNP1, TRPM4, TRUB1, TSFM, TSHZ2, TSHZ3, TSKU, TSN, TSPAN11, TSPAN12, TSPAN13, TSPAN14, TSPAN18, TSPAN3, TSPAN5, TSPAN8, TSPO, TTC39B, TTC8, TTLL12, TTLL5, TTLL6, TTPAL, TTYH2, TUBB, TUBB2A, TUBB6, TUBE1, TUBGCP3, TUBGCP6, TWF2, TXNDC9, TXNIP, TXNRD1, TYRO3, UAP1, UAP1L1, UBA3, UBALD1, UBAP2L, UBC, UBE2D4, UBE2J1, UBE2L6, UBE2QL1, UBE2S, UBE2T, UBN1, UBN2, UBXN8, UCK2, UHMK1, UHRF1, ULBP1, ULK1, UNC119, UNC5B, UNC79, UPP1, UQCC2, UQCRQ, URGCP, USP46, USP54, UTP6, UVRAG, UVSSA, VANGL2, VASP, VEGFA, VGF, VHL, VIM, VLDLR, VMA21, VPS13A, VPS18, VPS35, VPS54, VSTM2L, VWA5A, WDFY3, WDR1, WDR18, WDR59, WDR89, WFS1, WIZ, WNT4, WSB2, WWTR1, XBP1, XIRP2, XK, XPO4, XPOT, XXYLT1, YAE1, YARS1, YARS2, YBX1, YES1, YIPF4, YME1L1, YPEL3, YTHDC2, YWHAH, YWHAQ, YWHAZ, ZBED4, ZBTB10, ZBTB14, ZBTB16, ZBTB18, ZBTB42, ZBTB47, ZCCHC24, ZCCHC3, ZCCHC8, ZDHHC1, ZDHHC11, ZDHHC20, ZDHHC23, ZFAND1, ZFAND6, ZFHX2, ZFP36L1, ZFP36L2, ZFP69B, ZFTA, ZMYM3, ZNF184, ZNF217, ZNF263, ZNF28, ZNF281, ZNF300, ZNF322, ZNF362, ZNF37A, ZNF467, ZNF488, ZNF510, ZNF518A, ZNF598, ZNF622, ZNF646, ZNF652, ZNF697, ZNF701, ZNF703, ZNF704, ZNF709, ZNF761, ZNF768, ZNF778, ZNF782, ZNF799, ZNF800, ZNF816-ZNF321P, ZNFX1, ZNHIT6, ZNRF1, ZPR1, ZSCAN31, ZSWIM5, ZSWIM8
Column: mmc2.xlsx-Supp_Table_5-Gene
Caption: transcriptional regulator in PanNETs. From these, 46.78% were upregulated and 53.22% downregulated (Figure S2B; **Table S3**)  Data S1. Tables S3–S8

Genes (33): AGR2, BCR, C7, CEBPG, DBP, EDIL3, GTF2IRD2, HIVEP2, IDH2, JSRP1, LSM7, METRN, NDUFS5, NPIPA6, NPIPA7, NPIPA9, PARM1, PDXP, PGCKA1, PGRMC1, PSAP, PTP4A1, RAB25, RNF128, SCG3, SLC29A4, SLC9A6, SLK, STAC2, TCEAL8, TM4SF4, TPRG1L, WNK4
Column: mmc2.xlsx-Supp_Table_6-Ensemble_ID
Caption: transcriptional regulator in PanNETs. From these, 46.78% were upregulated and 53.22% downregulated (Figure S2B; **Table S3**)  Data S1. Tables S3–S8

Genes (142): ADIPOR1, AKAP13, ANKLE2, ARPC5, ARPP19, ARSB, ASTN1, ATN1, ATP1B1, ATP5F1D, ATP5F1E, ATP6V1A, ATRAID, B3GNT4, BCL2, BRI3, C19orf25, CALU, CASD1, CCAR2, CCDC50, CCT6A, CD83, CEBPZ, CERS6, CHCHD5, CHIT1, CHPF, COL22A1, COLGALT1, COPB2, COX6C, CRISP3, CSMD2, CSNK2A1, DDX54, DNAH12, EEF1AKMT1, EFNA5, EIF3K, EIF4G1, EIF4G2, ELOB, ELP3, EMP2, EMSY, EXTL1, FAR2, FIP1L1, FLYWCH2, FNDC9, GEN1, GOLIM4, GP6, GPR157, GTF2E2, HAX1, HNRNPD, HOXB7, IFI16, IMPACT, ITGA1, IVNS1ABP, JAGN1, KCNG3, KLHDC10, KPNA4, LMTK2, LTB4R2, LTF, MARCHF5, MIEN1, MORF4L2, MSRB2, MTF1, MYL12B, NAMPT, NBEA, NDUFB4, NPEPPS, NPIPA3, NR2F1, NSG2, PHYHIPL, PIERCE2, PKP3, POP1, PPP1R16B, PPP1R3B, PRKCSH, PRLR, PROX1, PSIP1, PTP4A2, PTPMT1, RASSF3, RHOBTB3, RND3, RPA3, RPL15, RPL17, RPL29, RPL36, RPS6, RTN2, RYR1, S100A13, SALL3, SERINC4, SERPINI1, SF3B4, SH3TC2, SLC50A1, SLC9A7, SMCO4, SMOC1, SRGAP2B, SRP19, SRSF6, STARD7, TAGAP, TAGLN2, TALDO1, TBP, TDRD6, TIMM23B, TLR4, TM9SF3, TMC4, TMEM59, TMUB1, TRA2B, TRAPPC5, TRIM25, TRUB2, UBAP2L, UBXN7, XIRP1, ZCCHC4, ZNF10, ZNF511, ZNF770
Column: mmc2.xlsx-Supp_Table_7-Ensembl_ID
Caption: transcriptional regulator in PanNETs. From these, 46.78% were upregulated and 53.22% downregulated (Figure S2B; **Table S3**)  Data S1. Tables S3–S8

Genes (181): AADACL2, AATF, ACKR3, ACTB, ADAMTS12, ADIRF, ANKRD36B, AP3S2, APOL1, ARPP19, ATF4, ATN1, ATP5F1E, ATP5PB, BAG1, BBS5, BCAR1, BCL2, BNIP3, BOLA1, C19orf33, CALU, CARD19, CCDC14, CCDC50, CD63, CD68, CDC6, CDK10, CDT1, CDV3, CEBPZ, CETN3, CFL1, CILK1, CLMP, CLTC, CNIH1, COMMD10, CSDE1, CSNK1E, CYB5B, DAP, DDX56, DGKE, DIPK1A, DLL3, EEF1A2, EMC2, EMP2, FASTKD3, FBRS, FLYWCH2, FOS, FOSL2, FTH1, GABARAP, GAREM2, GCSH, GIPC1, GNAS, HIPK2, HMGB1, HMGB3, HNRNPA1, HNRNPL, HOXA7, HPRT1, HTRA1, IER2, IL15, INHBE, IQCN, KCNJ3, KDELR3, LDHA, LGALS3BP, LMF2, MAN2A1, MAP4K3, MAPK1, MAZ, MCL1, MEA1, MGA, MKI67, MN1, MPC2, MRM2, MSANTD3, MTBP, MUC19, NDUFB4, NDUFC1, NHERF1, NIF3L1, NOMO1, NOMO3, NONO, NPIPA8, NRAP, NUFIP2, PABPN1, PCLAF, PHB1, PI4K2B, PITHD1, PLBD1, PLEKHF2, PLK1, PLXNA4, POP7, PPP1R18, PROSER1, PROX1, PSENEN, PTBP1, PTP4A2, PTPMT1, PTPRT, PYM1, RAB7A, RACK1, RBCK1, RBM14-RBM4, RNASE4, RNF114, RPA3, RPL36, RPL41, RSPH9, RUVBL1, S100A4, SAMD1, SCG3, SEC61A1, SEC62, SELENOP, SEMA4C, SETD3, SFR1, SLC38A2, SLC6A6, SLIRP, SNRPA, SPDEF, SPTBN1, STX12, SYNCRIP, TBCB, TCEA1, TCEAL8, TGFB3, THEM6, TIMM13, TJP2, TKT, TMEM167A, TMEM248, TMEM69, TOMM6, TRABD, TRMT5, TSPAN3, TXNRD1, UBA3, UBE2S, UBN2, UBXN7, UCP2, VIL1, WASF2, WDR1, WDR31, ZBTB18, ZMYND8, ZNF428, ZNF516, ZNF557, ZNF691, ZNF837
Column: mmc2.xlsx-Supp_Table_8-Ensembl_ID
Caption: transcriptional regulator in PanNETs. From these, 46.78% were upregulated and 53.22% downregulated (Figure S2B; **Table S3**)  Data S1. Tables S3–S8

Paper: PMC10767201 (part 3 of 3)
